Gene lists read by software from the paper's tables and supplementary files (Rummagene). Names were converted to human gene symbols, whatever the organism studied; row order is not kept.

Genes (169): TCF7L2, PIK3R1, INPPL1, NOTCH4, HGF, ROS1, EP300, ASXL1, RICTOR, ERBB2, MAP3K1, SF3B1, TSC2, KIT, ALK, LATS2, ATRX, VHL, MTOR, KMT2C, JAK3, BRCA2, PIK3C2G, NSD1, ARID5B, NTRK1, ERCC5, SMAD4, AMER1, TGFBR2, NF1, TP53BP1, NCOA3, INPP4B, IRS2, JAK1, CTCF, MSH6, ERBB4, RBM10, AR, KDM6A, FLT3, FLT4, KDM5C, FANCA, MED12, FAT1, MGA, EPHA5, ARID1A, CTNNB1, POLD1, SMO, RUNX1, MSH3, PTPRD, PREX2, FGF3, BLM, IRS1, CCNE1, DOT1L, PTEN, KDR, GATA3, PBRM1, DICER1, MSH2, LATS1, POLE, PIK3CG, ATR, CREBBP, APC, FLT1, PPP2R1A, NOTCH3, SETD2, BRD4, GRIN2A, NOTCH2, ARID2, EGFR, KMT2A, BRAF, AXIN2, PDGFRA, NOTCH1, NFE2L2, TP53, SPOP, MDC1, DDR2, EPHA3, ATM, EPHB1, ELF3, PGR, CASP8, MET, PTPRS, IKZF1, CARD11, CDKN2A, ARID1B, KMT2D, FGFR2, CCND1, MDM2, BCOR, RNF43, SOX9, MYC, CIC, TERT, FOXA1, KRAS, TET2, TP63, GLI1, AKT1, EPHA7, FBXW7, TSC1, DNMT1, ABL1, ESR1, RB1, KDM5A, ASXL2, KEAP1, TBX3, NRAS, SMARCA4, PTCH1, RECQL4, NCOR1, GNAS, FGFR3, BAP1, NTRK3, SLX4, ERCC2, RASA1, TET1, ERBB3, PLCG2, BRCA1, SOX17, DNMT3A, CDH1, ANKRD11, ZFHX3, AXL, FGFR1, SPEN, PIK3CA, DROSHA, IGF1R, PTPRT, CDK4, STAG2, RET, KMT2B, STK11, RPTOR, CDK12, CDKN2B
Column: 41467_2024_52554_MOESM4_ESM.xlsx-Sheet1-Supplementary_Data_File_1_Logistic_Regression_of_Somatic_Alterations_and_WGD_Self-Reported_BLACK_and_WHITE_Patients

Genes (106): GRIN2A, SLX4, ERBB4, EGFR, RAD21, KIT, NOTCH1, AMER1, CDKN2B, FGFR1, NCOR1, APC, SMARCA4, KRAS, FOXA1, PTPRT, PIK3R1, CCNE1, CDKN2A, SOX9, NOTCH4, KMT2C, FGF3, CTCF, TP53, EPHA7, MAP3K1, KMT2A, CTNNB1, STAG2, AXIN2, ROS1, MDM2, CREBBP, TSC1, ATM, MSH6, FAT1, KMT2D, RBM10, JAK1, ALK, FLT4, FBXW7, FGFR3, KEAP1, ERBB2, ERBB3, NTRK3, ATRX, BRCA2, AR, BRAF, CDK12, PBRM1, RNF43, PTCH1, AKT2, BAP1, ZFHX3, KMT2B, ARID2, DNMT3A, NRAS, PREX2, NOTCH2, MTOR, PIK3CG, ARID1B, MGA, POLE, SMAD4, EPHA3, PIK3CA, EPHA5, SF3B1, AGO2, CDH1, SPEN, KDM6A, RECQL4, GATA3, PTEN, MYC, STK11, KDR, CARD11, CCND1, IRS2, GLI1, PTPRS, MED12, CIC, PPP2R1A, NOTCH3, SETD2, SPOP, RB1, FGF19, NF1, ANKRD11, PIK3C2G, PGR, PTPRD, ARID1A, ATR
Column: 41467_2024_52554_MOESM5_ESM.xlsx-Sheet1-Supplementary_Data_File_2_Logistic_Regression_of_Somatic_Alterations_and_WGD_Self-Reported_BLACK_Patients

Genes (171): ARID2, EPHB1, BLM, ERCC2, RUNX1, ATR, EPHA5, CDH1, RBM10, SMARCA4, MSH2, ERBB2, FGF3, RPTOR, PGR, APC, DOT1L, LATS1, SOX9, NCOR1, SETD2, FOXA1, DDR2, MET, ATM, FLT3, TBX3, MSH3, SF3B1, FANCA, TET2, RNF43, TP53BP1, PLCG2, NTRK3, TP63, RICTOR, PIK3C2G, TP53, BRAF, PIK3CG, TSC1, SMO, FAT1, BAP1, PPP2R1A, AMER1, LATS2, NOTCH2, PTEN, TET1, DICER1, VHL, KEAP1, KMT2D, DNMT3A, KDM6A, ESR1, BRD4, CDK4, POLD1, NOTCH3, NTRK1, SMAD4, ELF3, NOTCH1, CTNNB1, KDR, TGFBR2, DROSHA, CDKN2A, ROS1, MAP3K1, BRCA1, POLE, IGF1R, FGFR3, CIC, CTCF, ALK, SOX17, PIK3CA, STK11, STAG2, GRIN2A, TERT, PTPRS, SPOP, FGFR1, ERCC5, DNMT1, KDM5A, ZFHX3, ERBB4, AKT1, MDM2, BCOR, TSC2, MED12, PDGFRA, MSH6, HGF, PBRM1, INPP4B, BRCA2, JAK1, FGFR2, RET, RECQL4, CCNE1, SLX4, MTOR, NCOA3, KMT2C, ARID1B, EPHA7, EP300, ANKRD11, FGF19, IRS2, MYC, RASA1, CASP8, MDC1, GNAS, ASXL1, ARID1A, NOTCH4, KDM5C, FBXW7, PTPRD, CDKN2B, SPEN, EPHA3, CCND1, PTCH1, CDK12, GATA3, AXL, FGF4, PIK3R1, FLT1, IRS1, ATRX, JAK3, NRAS, KMT2A, EGFR, KMT2B, AXIN2, ERBB3, NSD1, ASXL2, PREX2, NFE2L2, CARD11, RB1, AR, GLI1, IKZF1, PTPRT, TCF7L2, NF1, KRAS, ABL1, ARID5B, MGA, INPPL1, FLT4, CREBBP, KIT
Column: 41467_2024_52554_MOESM6_ESM.xlsx-Sheet1-Supplementary_Data_File_3_Logistic_Regression_of_Somatic_Alterations_and_WGD_Self-Reported_WHITE_Patients

Paper: PMC11413164
